Paper: PMC12510034
Gene lists read by software from the paper's tables and supplementary files (Rummagene). Names were converted to human gene symbols, whatever the organism studied; row order is not kept.

Column: main.nxml-Table_1-Proteins
Genes (10): FTO, PRDX5, CD63, DEFA3, GCA, FCGR1A, TXN, PRTN3, B2M, MAD1L1
